Paper: PMC13753806
Gene lists read by software from the paper's tables and supplementary files (Rummagene). Names were converted to human gene symbols, whatever the organism studied; row order is not kept.

Column: mbio.00546-26-s0003.xls-Table_S4-Table_S4_Primer_information_for_qRT-PCR_assays_in_this_study
Genes (9): DDX60 EIF2AK2 GAPDH IFIH1 IL6 IRF7 ISG15 MAVS STING1
